Paper: PMC9125430
Gene lists read by software from the paper's tables and supplementary files (Rummagene). Names were converted to human gene symbols, whatever the organism studied; row order is not kept.

Column: JIR2022-1260423.nxml--Gene_id
Caption: the OS independent prognostic indicators; and we selected them as the developing prognostic signature (**Table 3**)  The multivariate Cox regression analysis for ARGs of overall survivalBIDATG4BCASP4ZFYVE1PRKAR1ACAPN10NFKB1NPC1TP53INP2ULK1MAPK1HSPA8EIF2S1CDKN2APTENBAG1BNIP3
Genes (17): ATG4B, BAG1, BID, BNIP3, CAPN10, CASP4, CDKN2A, EIF2S1, HSPA8, MAPK1, NFKB1, NPC1, PRKAR1A, PTEN, TP53INP2, ULK1, ZFYVE1

Column: JIR2022-1260423.nxml--Gene_id_1
Genes (34): APOL1, ATG4A, BAG1, BAK1, BCL2, BNIP3, CALCOCO2, CANX, CD46, CDKN2A, CHMP2B, EEF2, EIF2S1, FOXO1, HSPA8, IFNG, IKBKE, MAPK1, MAPK3, NBR1, P4HB, PIK3C3, PINK1, PTEN, PTK6, RAB33B, RB1, SIRT1, SPHK1, ST13, TUSC1, USP10, VAMP3, WDR45
